Paper: PMC13781060
Source: Rummagene, which extracts columns of genes from supplementary tables. Genes are given as human symbols even where the study used another organism, and not in the table's order.

Column: mmc1.pdf-4-Gene
Genes (13): CDKN1A, CSF1, CYFIP2, GAPDH, IER5, MYC, NOXA1, TGFB1, TGFB1I1, TP53, VDR, VEGFC, YAP1
